Paper: PMC10083368 (part 1 of 6)
Source: Rummagene, which extracts columns of genes from supplementary tables. Genes are given as human symbols even where the study used another organism, and not in the table's order.

Column: Table_2.xlsx-Sheet_1-Gene_name
Caption: revealed a “pan-vasculitis” signature comprising 1,982 differentially expressed genes (DEGs) ( Figure 1A ; **Supplementary Table 2**)  Differentially expressed genes resulted from the comparison of the whole blood transcriptome of patients with GPA or MPA versus healthy individuals  Click here for additional data file
Genes (1662): AANAT, ABCA7, ABCB4, ABCC4, ABCC6, ABCD3, ABCE1, ABCG1, ABHD10, ABHD16A, ABHD4, ABI2, ABLIM1, ABTB1, ACADSB, ACBD3, ACSL1, ACSL6, ACTR6, ACVR1, ACVR2A, ACVR2B, ACYP1, ADAM22, ADAM23, ADAMTSL4, ADAR, ADAT2, ADCY4, ADGRD1, ADGRE3, ADGRE5, ADGRG3, ADTRP, AEBP1, AEBP2, AFF3, AGAP9, AGL, AGRN, AHI1, AHNAK, AIM2, AK3, AKAP1, AKAP11, AKAP19, AKT3, ALDH3B1, ALDH5A1, ALDOA, ALG13, ALKBH2, ALKBH8, ALOX15B, ALOX5, ALOX5AP, ALPK1, ALPL, AMIGO2, AMMECR1, ANGPT1, ANK3, ANKEF1, ANKRD12, ANKRD22, ANKRD26, ANKRD46, ANKRD49, ANKRD50, ANP32B, ANP32E, ANXA11, AP5B1, APCDD1, APMAP, APOBEC3A, APOL1, APOL2, APOL4, APOL6, AQP3, ARHGAP19, ARHGAP21, ARHGAP27, ARHGAP32, ARHGAP6, ARHGAP9, ARHGEF40, ARID5B, ARL13B, ARL14EP, ARMC1, ARMCX2, ARMCX4, ARMCX5, ARPIN, ARRDC4, ARSK, ASF1A, ASL, ASNSD1, ASPRV1, ATF3, ATG16L2, ATG2A, ATG4C, ATG9A, ATM, ATMIN, ATP13A3, ATP6V0C, ATP8B2, ATPSCKMT, AXIN2, B4GALNT4, B4GALT5, B4GAT1, BACE1, BACE2, BACH2, BAG3, BAG4, BAIAP3, BANK1, BATF2, BCAS4, BCL11A, BCL11B, BCL2, BCL7A, BEND5, BEST1, BET1, BEX2, BEX4, BHLHE41, BICD1, BIN3, BIRC3, BIVM, BLNK, BLOC1S5, BLOC1S6, BMI1, BOD1, BORCS7, BORCS8, BRD1, BRI3BP, BRWD1, BSG, BTF3L4, BTLA, BTN3A1, BTNL3, BTNL9, C10orf105, C14orf132, C19orf44, C1QA, C1QB, C1QC, C1R, C2orf92, C3orf62, C5AR2, C5orf24, C9orf40, CA13, CA2, CA4, CABIN1, CABP7, CACNA1E, CACNA1I, CACNB4, CADM1, CALCOCO1, CALD1, CALHM6, CAMK4, CAMKK1, CAMKK2, CAMSAP2, CAP1, CARF, CASD1, CASP4, CASP5, CASP8AP2, CATSPER2, CAVIN2, CBFB, CBR3, CCDC14, CCDC17, CCDC50, CCDC88A, CCDC91, CCDC9B, CCNC, CCND3, CCNE1, CCNG1, CCNJL, CCR4, CCR7, CCSAP, CD160, CD1C, CD200, CD200R1, CD274, CD28, CD300A, CD300LD, CD3G, CD40LG, CD53, CD55, CD59, CD72, CD79B, CD83, CDA, CDC14A, CDC14B, CDC37L1, CDC42SE1, CDK8, CEACAM1, CEACAM4, CEBPZOS, CELF2, CELSR1, CENPH, CEP120, CEP20, CEP57, CEP57L1, CEP68, CEP70, CEP72, CETN3, CFAP36, CFAP44, CFAP45, CFAP58, CFAP92, CFAP97, CFL2, CFP, CHD9, CHI3L1, CHIC1, CHKA, CHML, CHRNA10, CHST15, CHST7, CILK1, CIMAP1B, CKAP2, CLCF1, CLCN1, CLCN4, CLDN9, CLEC18A, CLEC4A, CLEC4E, CLN3, CLN6, CLTCL1, CMPK1, CMPK2, CMTM8, CMTR1, CNIH2, CNKSR2, CNOT6, CNR2, CNST, CNTNAP2, COBLL1, COL18A1, COL4A3, COL6A3, COL7A1, COL9A2, COMMD6, CORO2B, COX6C, CPAP, CPOX, CPPED1, CPQ, CPSF6, CPT1B, CR2, CRACDL, CREBL2, CREBZF, CRISPLD2, CSF3R, CSPP1, CSRNP1, CTDSPL2, CTNNAL1, CUBN, CUEDC1, CUL5, CXCL10, CXCL16, CXCL5, CXCL8, CXCR1, CYB5R5, CYP1B1, CYP27A1, CYP4V2, CYREN, DAAM1, DAAM2, DACT1, DAPK2, DBF4, DCAF16, DCAF17, DCHS1, DCUN1D4, DDHD2, DDI2, DDIT4, DDX60, DEF8, DENND11, DENND3, DENND5B, DGAT2, DGKE, DGLUCY, DHRS12, DHRS13, DHRS9, DHX34, DHX58, DIMT1, DIP2C, DLAT, DLEC1, DLG1, DNAAF10, DNAAF11, DNAAF2, DNAH17, DNAJB5, DNAJC10, DNAJC19, DNAJC2, DNAJC27, DNASE1L1, DNASE1L3, DNM2, DOC2B, DOCK7, DOCK9, DORIP1, DPEP2, DPH5, DPP4, DPY19L4, DRC8, DRICH1, DTD2, DTX1, DUSP1, DYNC2I1, DYNLT2, DYNLT3, DYRK2, DYSF, E2F5, EBF1, ECHDC3, EDAR, EDEM3, EEA1, EEF1AKMT2, EEF1B2, EEF1E1, EEIG1, EFCAB12, EGLN2, EHBP1, EID1, EIF1AX, EIF2AK2, EIF3J, ELK4, ELMO2, ELOVL7, EML6, ENOPH1, ENTPD2, EOGT, EPHA4, EPHX2, EPSTI1, ERCC8, ERGIC1, ERLIN1, ESCO1, ETAA1, ETV7, EXD2, EXTL3, EZH1, F12, F13A1, FAAP24, FADD, FAM117B, FAM133B, FAM153A, FAM171A1, FAM20A, FAM216A, FAM3C, FAM43A, FAM53C, FANCA, FANCF, FANCM, FAR2, FASTKD1, FBXL16, FBXL17, FBXL3, FBXO2, FBXO48, FBXO6, FCAR, FCER1A, FCGR1A, FCGR2B, FCGR3A, FCGR3B, FCGRT, FCRL1, FCRL2, FCRL6, FCRLA, FEM1B, FES, FFAR2, FGD3, FGFR1OP2, FGR, FHIT, FHL1, FIGNL1, FKBP14, FKBP5, FKBP9, FKTN, FLNB, FLOT2, FLT1, FLT4, FMNL2, FNBP1L, FNBP4, FOXO1, FOXRED2, FPR1, FRA10AC1, FRAT1, FRMD3, FSD1, FSD1L, FSTL1, FUBP3, FUT8, FUZ, G6PD, GAB2, GABARAP, GABPA, GABPB2, GALM, GALNT12, GALNT14, GAN, GAS7, GATA2, GATA3, GATM, GBA1, GBP1, GBP2, GBP4, GBP5, GBP6, GCC2, GCFC2, GCNT2, GCNT4, GCSAM, GFOD1, GGTA1, GHRL, GINS2, GLCE, GLI1, GLIS2, GLT1D1, GMIP, GNB5, GNG11, GNL3, GNPDA2, GOLGA8B, GOLM2, GOLT1B, GON7, GOPC, GP6, GPA33, GPAM, GPATCH11, GPATCH2, GPER1, GPR108, GPR141, GPR171, GPR174, GPR183, GPR82, GPRASP1, GPRC5C, GRAMD1A, GRAMD1B, GRB10, GRIN3A, GRINA, GRPEL2, GSKIP, GSN, GTF2A1, GTF3C4, GTPBP1, GTPBP10, GTPBP3, GUCA1B, H2BC12, H2BC18, H2BC5, H4C5, H4C8, HABP4, HACE1, HAL, HAS1, HAUS4, HBZ, HDAC9, HDIP1, HELZ2, HEMGN, HERC5, HERC6, HEY1, HFE, HGS, HHAT, HIGD1A, HLA-B, HLA-C, HLA-DOA, HLA-E, HLA-F, HLA-G, HLTF, HMGB1, HMGN3, HNRNPA1L2, HNRNPH1, HOMER2, HOOK1, HOOK3, HPCAL4, HRH2, HRH4, HROB, HSF2, HSH2D, HSPA6, HTATSF1, HTRA2, HYCC1, ICAM3, ICE2, ID3, IDO1, IER3IP1, IFI16, IFI35, IFI44, IFI44L, IFI6, IFIH1, IFIT1, IFIT2, IFIT3, IFIT5, IFITM1, IFITM2, IFITM3, IFNLR1, IFT56, IFT57, IFT74, IFT80, IGFBP6, IGIP, IGSF9B, IKBKG, IKZF2, IKZF5, IL13RA1, IL18RAP, IL23A, IL6ST, IL7R, IMMP1L, IMMP2L, IMPACT, IMPDH1, INHBB, INKA2, INPP4B, INPP5D, INPP5F, IPMK, IRAG1, IRF1, IRF2BP2, IRF4, IRF7, IRF9, ISCA1, ISG20, ISL2, ITGA3, ITGA5, ITGA6, ITGA7, ITGAD, ITGAX, ITGB3BP, ITPK1, ITPKC, ITPRIP, JAM3, JAZF1, JMY, KALRN, KANK1, KANTR, KAT6B, KATNIP, KBTBD8, KCNB1, KCND1, KCNE1, KCNJ15, KCNMA1, KCNN4, KDM4C, KIAA0319L, KIAA0513, KICS2, KIF27, KIF5C, KIR2DL1, KIR2DL3, KIR2DL4, KIR2DS4, KIR3DL1, KIR3DL2, KLF12, KLF3, KLF8, KLHDC8B, KLHL14, KLHL15, KLHL21, KLHL28, KLHL3, KLHL5, KNSTRN, KPNA5, KRIT1, KRR1, KRT23, L3MBTL3, LAMA5, LAMC1, LAMP3, LAP3, LAPTM4B, LARGE2, LARP4, LCN8, LCORL, LDHB, LDLRAD4, LEF1, LGALS9, LGMN, LILRA1, LILRA2, LILRA6, LILRB3, LILRB5, LIME1, LIMK2, LIN37, LIN54, LIN7C, LINGO3, LIPM, LIPN, LIPT1, LMLN, LMO7, LMTK1, LNX2, LPAR1, LPAR2, LRATD2, LRCH4, LRG1, LRIG1, LRIG2, LRP10, LRRC25, LRRC46, LRRC58, LRRC61, LRRC8C, LRRN3, LRWD1, LSM8, LSR, LTBP1, LTBP3, LTK, LTV1, LXN, LY6G5B, LYPLAL1, LYRM7, MACROD2, MAD2L1, MAGEF1, MAGEH1, MAL, MALT1, MAN1A2, MAN1C1, MAN2A2, MAOA, MAP1LC3B2, MAP3K11, MAP3K21, MAP3K3, MAP4K3, MAP4K5, MAPDA, MAPKAPK2, MARK4, MARS2, MAST3, MAST4, MATCAP1, MBLAC2, MBNL2, MBOAT7, MCEE, MCF2L, MCUR1, MDFIC, MDK, MDN1, MED21, MED25, MEF2C, MEIS1, MEMO1, MEST, METTL16, MFAP3L, MFHAS1, MFSD6, MGAT3, MGRN1, MICAL1, MIER3, MIGA1, MINDY1, MIX23, MKNK1, MLKL, MLLT3, MMP25, MMP28, MMP9, MMRN1, MNMIP1, MOB1B, MOB3B, MOB4, MORC4, MOSMO, MOV10, MPZL1, MRFAP1L1, MRPL50, MRTFB, MS4A1, MS4A4A, MSANTD3, MSI2, MTCL2, MTHFD2L, MTMR3, MTR, MTX1, MTX2, MTX3, MVP, MX1, MX2, MYC, MYEF2, MYO15B, MYO1F, MYO7B, MYO9A, MZT2A, N4BP2, N4BP2L1, N4BP3, NAA16, NADK, NAP1L1, NAP1L2, NAP1L3, NAPA, NAPEPLD, NAV1, NBEAL2, NBPF15, NCF1, NCKAP1, NDC1, NDRG2, NDST1, NDUFAF2, NDUFAF4, NDUFC2, NEFL, NEK1, NELL2, NFAM1, NFXL1, NFYB, NIBAN3, NIPA1, NIPAL2, NKAPD1, NKD1, NKRF, NLRC4, NLRC5, NLRP6, NLRX1, NMD3, NME8, NMT2, NOD2, NOG, NOL11, NOL9, NOM1, NPAT, NPR2, NR1D1, NR1D2, NR2C1, NR3C2, NRDC, NREP, NSFL1C, NT5DC4, NT5E, NTNG2, NUBPL, NUCB1, NUDCD2, NUDT16, NUDT19, NUDT21, NUP35, NUS1, OAS1, OAS2, OAS3, OASL, OBI1, OBSCN, OPLAH, ORAI2, ORM1, ORM2, OS9, OSBPL10, OSBPL8, OSGEPL1, OVGP1, OXNAD1, P2RY10, PABIR2, PABPC3, PACRGL, PAIP2B, PALB2, PAM16, PANK3, PANX2, PAQR6, PARL, PARM1, PARP10, PARP12, PARP14, PARP9, PASK, PATJ, PAWR, PAX5, PAXBP1, PBRM1, PCBP3, PCDH9, PCMTD2, PCNP, PCSK5, PDCD1LG2, PDE4D, PDE4DIP, PDE7A, PDE8A, PDGFC, PDGFRB, PDIK1L, PDK3, PDLIM7, PDP2, PDS5A, PEAK3, PER1, PER3, PERP, PFDN4, PFKFB4, PGBD2, PGGHG, PGM2L1, PGRMC1, PGS1, PHC2, PHF10, PHF24, PHKA2, PHLDA1, PHOSPHO1, PHTF2, PIK3C2B, PIK3R1, PILRA, PINK1, PISD, PKIA, PKIG, PLA2G12A, PLAC9, PLAG1, PLAUR, PLBD1, PLCE1, PLCL1, PLD4, PLEKHA1, PLEKHA7, PLEKHB1, PLEKHG1, PLEKHG5, PLEKHM1, PLIN3, PLIN4, PLIN5, PLPPR2, PLSCR1, PLVAP, PLXNA1, PLXNA2, PLXNA3, PM20D2, PMEPA1, PML, PNMA1, PNOC, PNPLA7, POC1B, POLB, POLR1F, POLR2M, PPL, PPM1F, PPM1L, PPP1CB, PPP1R14A, PPP1R14B, PPP4R2, PPP4R3B, PRAG1, PREPL, PREX1, PRKAB2, PRKACB, PRKAR1B, PRKAR2B, PRKCA, PRKCZ, PRKD2, PRKD3, PRMT5, PRNP, PROS1, PRR33, PRRC1, PRRT1, PRXL2A, PSD4, PSIP1, PSTPIP2, PTAFR, PTGS2, PTK2, PTPRK, PUM1, PUM2, PURA, PUS7L, QSOX1, QSOX2, QTGAL, RAB11FIP2, RAB24, RAB28, RAB2B, RAB30, RAB36, RAB3D, RAB43, RAB4A, RAB4B, RABGGTB, RADX, RAF1, RALB, RALGAPA1, RALGPS2, RAP1GAP, RAPGEF3, RAPGEF6, RARA, RASGEF1A, RASGRF2, RASGRP1, RASGRP4, RBAK, RBCK1, RBL1, RBM26, RBM27, RBPMS2, RCAN3, RCCD1, RCN2, RCN3, RDH11, RDH5, REC8, RECK, RELT, REM2, REPS2, RETREG1, RFX2, RFX7, RFXAP, RGCC, RGL2, RGL3, RGMB, RHBDF2, RHNO1, RHOU, RIC3, RIGI, RIN3, RIPK3, RIPOR2, RMI2, RNASE3, RNF11, RNF122, RNF168, RNF213, RNF217, RNF31, ROPN1L, RORA, RPGRIP1, RPL11, RPL21, RPL22, RPL22L1, RPL23, RPL26, RPL31, RPL34, RPL35A, RPL39, RPL7, RPL9, RPS24, RPS25, RPS29, RPS3A, RPS6KA1, RPS7, RRP15, RSAD2, RSL24D1, RSPH14, RSPH9, RTF2, RTKN2, RTP4, RUFY2, RWDD1, RWDD3, RYK, S100A11, S1PR1, SACS, SALL2, SAMD9L, SAMTOR, SAPCD2, SATB1, SAV1, SBDS, SBNO2, SCAI, SCART1, SCML1, SCO2, SCOC, SDC3, SDK2, SDR42E1, SEC61A2, SEC63, SECTM1, SEL1L3, SELL, SELPLG, SEMA4A, SEPSECS, SERPINA1, SERPING1, SERTAD2, SESN1, SESN3, SETBP1, SFRP2, SGCB, SGK1, SGK3, SH2D3C, SH3BGRL2, SH3RF1, SH3YL1, SHISA5, SHKBP1, SHLD2, SIAH1, SIGLEC1, SIGLEC14, SINHCAF, SIPA1L1, SIPA1L2, SIRPB1, SIRPB2, SIRT1, SKIL, SLA, SLAIN1, SLAMF8, SLC11A1, SLC12A9, SLC16A3, SLC16A7, SLC18B1, SLC19A1, SLC19A2, SLC22A14, SLC22A4, SLC25A36, SLC25A40, SLC29A2, SLC2A11, SLC30A4, SLC30A5, SLC30A9, SLC31A1, SLC31A2, SLC33A1, SLC35D1, SLC35E3, SLC36A1, SLC39A10, SLC39A14, SLC39A8, SLC43A2, SLC44A1, SLC44A2, SLC45A4, SLC49A3, SLC4A10, SLC4A7, SLC5A3, SLC5A9, SLC67A1, SLC68A1, SLC7A1, SLC7A6, SLC7A7, SLC9A6, SLC9A8, SLCO3A1, SMAD5, SMAP2, SMARCD3, SMC5, SMCO4, SMIM10L1, SMIM13, SMIM15, SMPDL3B, SMTNL1, SNX18, SNX22, SNX25, SNX32, SOCS1, SOCS6, SOFU1, SORT1, SOX4, SOX8, SP110, SP140, SPAG1, SPAG16, SPATA6, SPATS2L, SPDYE3, SPIB, SPIN3, SPIN4, SPRED1, SPTBN1, SPTLC2, SPX, SREK1, SRGAP2, SRGAP2B, SRGAP3, SRP9, SRSF10, SRSF2, SRSF8, SS18, ST6GALNAC2, STAT1, STAT2, STIMATE-MUSTN1, STRBP, STX2, STXBP4, STYX, SUN1, SUSD2, SVIP, SWAP70, SYCP2, SYNJ2BP, SYNM, SYNPO, SYT2, SYTL3, TADA1, TAF3, TAF4B, TAF9B, TAGLN2, TAMALIN, TAP1, TAP2, TAPBPL, TATDN1, TBC1D12, TBC1D4, TBC1D9, TBCEL, TBKBP1, TBL1XR1, TBXAS1, TC2N, TCEA1, TCEAL8, TCERG1, TCF4, TCF7, TCIRG1, TCTA, TCTN2, TDG, TEC, TEKTIP1, TEX30, TFAM, THAP12, THAP2, THAP5, THBS3, THEMIS2, THNSL1, THUMPD1, TIAM1, TIGD3, TIMM8A, TK1, TKT, TLE2, TLK1, TLR2, TLR5, TLR9, TM9SF3, TMA16, TMCC3, TMEM106B, TMEM128, TMEM140, TMEM156, TMEM168, TMEM170B, TMEM209, TMEM220, TMEM234, TMEM245, TMEM25, TMEM263, TMEM267, TMEM272, TMEM63C, TMEM88, TMLHE, TMPRSS13, TMT1B, TMTC2, TMTC3, TMUB2, TNFAIP6, TNFAIP8, TNFRSF10C, TNFRSF13C, TNFSF10, TNFSF13, TNFSF14, TNK1, TNNT1, TNPO1, TNRC6A, TNRC6C, TOGARAM2, TOMM7, TOMM70, TOR1B, TP53I11, TPD52, TPST1, TPT1, TRABD2A, TRAF4, TRAF5, TRAFD1, TRAK2, TRANK1, TRAPPC14, TREM1, TREML2, TRIM2, TRIM21, TRIM22, TRIM25, TRIM27, TRIM37, TRIM5, TRIM59, TRIP10, TRMT10A, TRMT11, TRMT13, TROAP, TRPM7, TRPS1, TRPV4, TRUB1, TSC22D3, TSGA10, TSHZ2, TSPAN14, TSPAN18, TSPAN3, TSPEAR, TSPYL1, TTC19, TTC3, TTC32, TTC33, TTC39C, TTC7B, TUBA1B, TUBA4A, TUBE1, TUFT1, TWSG1, TXNDC12, TXNDC16, TXNDC9, TXNIP, TYW1, TYW3, UBA2, UBC, UBE2C, UBE2L6, UBE2V2, UBE3A, UBL3, UBP1, UBTD2, UBXN2A, UFM1, UNC13D, UNC93B1, UPF1, UPF3A, UQCC6, UQCRB, URB2, URI1, USB1, USF3, USP12, USP13, USP18, USP4, USP45, USP53, UST, UTP15, VAMP4, VEZT, VMA21, VPS13A, VPS36, VPS9D1, VSIG1, VSIG4, VSIR, WARS1, WAS, WASL, WBP1, WDR27, WDR36, WDR43, WDR75, WDR89, WDTC1, WNT10A, WNT7A, WWP1, XAF1, XKR8, XPO4, XPO6, XPOT, XRCC3, YIPF3, YPEL4, ZBED8L, ZBP1, ZBTB10, ZBTB14, ZBTB16, ZBTB18, ZBTB24, ZBTB25, ZBTB35, ZBTB41, ZBTB44, ZC2HC1A, ZC3H12D, ZC3H6, ZC3H8, ZCCHC14, ZCCHC18, ZCCHC2, ZDBF2, ZDHHC11B, ZDHHC18, ZDHHC19, ZDHHC21, ZDHHC23, ZFAND1, ZFHX3, ZFP1, ZFP14, ZFP28, ZFP30, ZFP62, ZGRF1, ZIK1, ZMAT3, ZMYND11, ZMYND15, ZNF10, ZNF100, ZNF12, ZNF121, ZNF138, ZNF146, ZNF154, ZNF175, ZNF181, ZNF22, ZNF225, ZNF234, ZNF236, ZNF248, ZNF253, ZNF254, ZNF256, ZNF26, ZNF260, ZNF268, ZNF280C, ZNF280D, ZNF283, ZNF318, ZNF326, ZNF329, ZNF331, ZNF33B, ZNF345, ZNF347, ZNF354B, ZNF354C, ZNF382, ZNF395, ZNF420, ZNF431, ZNF432, ZNF449, ZNF461, ZNF470, ZNF485, ZNF493, ZNF502, ZNF507, ZNF514, ZNF529, ZNF532, ZNF546, ZNF548, ZNF550, ZNF551, ZNF555, ZNF558, ZNF563, ZNF566, ZNF568, ZNF569, ZNF570, ZNF571, ZNF583, ZNF594, ZNF597, ZNF605, ZNF615, ZNF626, ZNF639, ZNF644, ZNF646, ZNF664, ZNF674, ZNF681, ZNF687, ZNF697, ZNF708, ZNF714, ZNF717, ZNF721, ZNF736, ZNF738, ZNF749, ZNF780B, ZNF793, ZNF829, ZNF837, ZNF84, ZNF85, ZNF880, ZNF891, ZNF91, ZNF92, ZNFX1, ZNHIT6, ZSCAN12, ZSWIM8, ZXDB

Column: Table_2.xlsx-Sheet_1-Gene_stable_ID
Genes (1670): AANAT, ABCA7, ABCB4, ABCC4, ABCC6, ABCD3, ABCE1, ABCG1, ABHD10, ABHD16A, ABHD4, ABI2, ABLIM1, ABTB1, ACADSB, ACBD3, ACSL1, ACSL6, ACTR6, ACVR1, ACVR2A, ACVR2B, ACYP1, ADAM22, ADAM23, ADAMTSL4, ADAR, ADAT2, ADCY4, ADGRD1, ADGRE3, ADGRE5, ADGRG3, ADTRP, AEBP1, AEBP2, AFF3, AGAP9, AGL, AGRN, AHI1, AHNAK, AIM2, AK3, AKAP1, AKAP11, AKAP19, AKT3, ALDH3B1, ALDH5A1, ALDOA, ALG13, ALKBH2, ALKBH8, ALOX15B, ALOX5, ALOX5AP, ALPK1, ALPL, AMIGO2, AMMECR1, ANGPT1, ANK3, ANKEF1, ANKRD12, ANKRD22, ANKRD26, ANKRD46, ANKRD49, ANKRD50, ANP32B, ANP32E, ANXA11, AP5B1, APCDD1, APMAP, APOBEC3A, APOL1, APOL2, APOL4, APOL6, AQP3, ARHGAP19, ARHGAP21, ARHGAP27, ARHGAP32, ARHGAP6, ARHGAP9, ARHGEF40, ARID5B, ARL13B, ARL14EP, ARMC1, ARMCX2, ARMCX4, ARMCX5, ARPIN, ARRDC4, ARSK, ASF1A, ASL, ASNSD1, ASPRV1, ATF3, ATG16L2, ATG2A, ATG4C, ATG9A, ATM, ATMIN, ATP13A3, ATP6V0C, ATP8B2, ATPSCKMT, AXIN2, B4GALNT4, B4GALT5, B4GAT1, BACE1, BACE2, BACH2, BAG3, BAG4, BAIAP3, BANK1, BATF2, BCAS4, BCL11A, BCL11B, BCL2, BCL7A, BEND5, BEST1, BET1, BEX2, BEX4, BHLHE41, BICD1, BIN3, BIRC3, BIVM, BLNK, BLOC1S5, BLOC1S6, BMI1, BOD1, BORCS7, BORCS8, BRD1, BRI3BP, BRWD1, BSG, BTF3L4, BTLA, BTN3A1, BTNL3, BTNL9, C10orf105, C14orf132, C19orf44, C1QA, C1QB, C1QC, C1R, C2orf92, C3orf62, C5AR2, C5orf24, C9orf40, CA13, CA2, CA4, CABIN1, CABP7, CACNA1E, CACNA1I, CACNB4, CADM1, CALCOCO1, CALD1, CALHM6, CAMK4, CAMKK1, CAMKK2, CAMSAP2, CAP1, CARF, CASD1, CASP4, CASP5, CASP8AP2, CATSPER2, CAVIN2, CBFB, CBR3, CCDC14, CCDC17, CCDC50, CCDC88A, CCDC91, CCDC9B, CCNC, CCND3, CCNE1, CCNG1, CCNJL, CCR4, CCR7, CCSAP, CD160, CD1C, CD200, CD200R1, CD274, CD28, CD300A, CD300LD, CD3G, CD40LG, CD53, CD55, CD59, CD72, CD79B, CD83, CDA, CDC14A, CDC14B, CDC37L1, CDC42SE1, CDK8, CEACAM1, CEACAM4, CEBPZOS, CELF2, CELSR1, CENPH, CEP120, CEP20, CEP57, CEP57L1, CEP68, CEP70, CEP72, CETN3, CFAP36, CFAP44, CFAP45, CFAP58, CFAP92, CFAP97, CFL2, CFP, CHD9, CHI3L1, CHIC1, CHKA, CHML, CHRNA10, CHST15, CHST7, CILK1, CIMAP1B, CKAP2, CLCF1, CLCN1, CLCN4, CLDN9, CLEC18A, CLEC4A, CLEC4E, CLN3, CLN6, CLTCL1, CMPK1, CMPK2, CMTM8, CMTR1, CNIH2, CNKSR2, CNOT6, CNR2, CNST, CNTNAP2, COBLL1, COL18A1, COL4A3, COL6A3, COL7A1, COL9A2, COMMD6, CORO2B, COX6C, CPAP, CPOX, CPPED1, CPQ, CPSF6, CPT1B, CR2, CRACDL, CREBL2, CREBZF, CRISPLD2, CSF3R, CSPP1, CSRNP1, CTDSPL2, CTNNAL1, CUBN, CUEDC1, CUL5, CXCL10, CXCL16, CXCL5, CXCL8, CXCR1, CYB5R5, CYP1B1, CYP27A1, CYP4V2, CYREN, DAAM1, DAAM2, DACT1, DAPK2, DBF4, DCAF16, DCAF17, DCHS1, DCUN1D4, DDHD2, DDI2, DDIT4, DDX60, DEF8, DENND11, DENND3, DENND5B, DGAT2, DGKE, DGLUCY, DHRS12, DHRS13, DHRS9, DHX34, DHX58, DIMT1, DIP2C, DLAT, DLEC1, DLG1, DNAAF10, DNAAF11, DNAAF2, DNAH17, DNAJB5, DNAJC10, DNAJC19, DNAJC2, DNAJC27, DNASE1L1, DNASE1L3, DNM2, DOC2B, DOCK7, DOCK9, DORIP1, DPEP2, DPH5, DPP4, DPY19L4, DRC8, DRICH1, DTD2, DTX1, DUSP1, DYNC2I1, DYNLT2, DYNLT3, DYRK2, DYSF, E2F5, EBF1, ECHDC3, EDAR, EDEM3, EEA1, EEF1AKMT2, EEF1B2, EEF1E1, EEIG1, EFCAB12, EGLN2, EHBP1, EID1, EIF1AX, EIF2AK2, EIF3J, ELK4, ELMO2, ELOVL7, EML6, ENOPH1, ENTPD2, EOGT, EPHA4, EPHX2, EPSTI1, ERCC8, ERFL, ERGIC1, ERLIN1, ESCO1, ETAA1, ETV7, EXD2, EXTL3, EZH1, F12, F13A1, FAAP24, FADD, FAM117B, FAM133B, FAM153A, FAM171A1, FAM20A, FAM216A, FAM3C, FAM43A, FAM53C, FANCA, FANCF, FANCM, FAR2, FASTKD1, FBXL16, FBXL17, FBXL3, FBXO2, FBXO48, FBXO6, FCAR, FCER1A, FCGR1A, FCGR2B, FCGR3A, FCGR3B, FCGRT, FCRL1, FCRL2, FCRL6, FCRLA, FEM1B, FES, FFAR2, FGD3, FGFR1OP2, FGR, FHIT, FHL1, FIGNL1, FKBP14, FKBP5, FKBP9, FKTN, FLNB, FLOT2, FLT1, FLT4, FMNL2, FNBP1L, FNBP4, FOXO1, FOXRED2, FPR1, FRA10AC1, FRAT1, FRMD3, FSD1, FSD1L, FSTL1, FUBP3, FUT8, FUZ, G6PD, GAB2, GABARAP, GABPA, GABPB2, GALM, GALNT12, GALNT14, GAN, GAS7, GATA2, GATA3, GATM, GBA1, GBP1, GBP2, GBP4, GBP5, GBP6, GCC2, GCFC2, GCNT2, GCNT4, GCSAM, GFOD1, GGTA1, GHRL, GINS2, GLCE, GLI1, GLIS2, GLT1D1, GMIP, GNB5, GNG11, GNL3, GNPDA2, GOLGA8B, GOLM2, GOLT1B, GON7, GOPC, GP6, GPA33, GPAM, GPATCH11, GPATCH2, GPER1, GPR108, GPR141, GPR171, GPR174, GPR183, GPR82, GPRASP1, GPRC5C, GRAMD1A, GRAMD1B, GRB10, GRIN3A, GRINA, GRPEL2, GSKIP, GSN, GTF2A1, GTF3C4, GTPBP1, GTPBP10, GTPBP3, GUCA1B, H2BC12, H2BC18, H2BC5, H2BC8, H4C5, H4C8, HABP4, HACE1, HAL, HAS1, HAUS4, HBZ, HDAC9, HDIP1, HELZ2, HEMGN, HERC5, HERC6, HEY1, HGS, HHAT, HIGD1A, HLA-B, HLA-C, HLA-DOA, HLA-E, HLA-F, HLA-G, HLTF, HMGB1, HMGN3, HNRNPA1L2, HNRNPH1, HOMER2, HOOK1, HOOK3, HPCAL4, HRH2, HRH4, HROB, HSF2, HSH2D, HSPA6, HTATSF1, HTRA2, HYCC1, ICAM3, ICE2, ID3, IDO1, IER3IP1, IFI16, IFI35, IFI44, IFI44L, IFI6, IFIH1, IFIT1, IFIT2, IFIT3, IFIT5, IFITM1, IFITM2, IFITM3, IFNLR1, IFT56, IFT57, IFT74, IFT80, IGFBP6, IGIP, IKBKG, IKZF2, IKZF5, IL13RA1, IL18RAP, IL23A, IL6ST, IL7R, IMMP1L, IMMP2L, IMPACT, IMPDH1, INHBB, INKA2, INPP4B, INPP5D, INPP5F, IPMK, IRAG1, IRF1, IRF2BP2, IRF4, IRF7, IRF9, ISCA1, ISG20, ISL2, ITGA3, ITGA5, ITGA6, ITGA7, ITGAD, ITGAX, ITGB3BP, ITPK1, ITPKC, ITPRIP, JAM3, JAZF1, JMY, KALRN, KANK1, KANTR, KAT6B, KATNIP, KBTBD8, KCNB1, KCND1, KCNE1, KCNJ15, KCNMA1, KCNN4, KDM4C, KIAA0319L, KIAA0513, KICS2, KIF27, KIF5C, KIR2DL1, KIR2DL3, KIR2DL4, KIR2DS4, KIR3DL1, KIR3DL2, KLF12, KLF3, KLF8, KLHDC8B, KLHL14, KLHL15, KLHL21, KLHL28, KLHL3, KLHL5, KNSTRN, KPNA5, KRIT1, KRR1, KRT23, L3MBTL3, LAMA5, LAMC1, LAMP3, LAP3, LAPTM4B, LARGE2, LARP4, LCN8, LCORL, LDHB, LDLRAD4, LEF1, LGALS9, LGMN, LILRA1, LILRA2, LILRA6, LILRB3, LILRB5, LIME1, LIMK2, LIN37, LIN54, LIN7C, LINGO3, LIPM, LIPN, LIPT1, LMLN, LMO7, LMTK1, LNX2, LOC102724200, LOC122455342, LOC400499, LPAR1, LPAR2, LRATD2, LRCH4, LRG1, LRIG1, LRIG2, LRP10, LRRC25, LRRC46, LRRC58, LRRC61, LRRC8C, LRRN3, LRWD1, LSM8, LSR, LTBP1, LTBP3, LTK, LTV1, LXN, LY6G5B, LYPLAL1, LYRM7, MACROD2, MAD2L1, MAGEF1, MAGEH1, MAL, MALT1, MAN1A2, MAN1C1, MAN2A2, MAOA, MAP1LC3B2, MAP3K11, MAP3K21, MAP3K3, MAP4K3, MAP4K5, MAPDA, MAPKAPK2, MARK4, MARS2, MAST3, MAST4, MATCAP1, MBLAC2, MBNL2, MBOAT7, MCEE, MCF2L, MCUR1, MDFIC, MDK, MDN1, MED21, MED25, MEF2C, MEIS1, MEMO1, MEST, METTL16, MFAP3L, MFHAS1, MFSD6, MGAT3, MGRN1, MICAL1, MIER3, MIGA1, MINDY1, MIX23, MKNK1, MLKL, MLLT3, MMP25, MMP28, MMP9, MMRN1, MNMIP1, MOB1B, MOB3B, MOB4, MORC4, MOSMO, MOV10, MPZL1, MRFAP1L1, MRFAP1L2, MRPL50, MRTFB, MS4A1, MS4A4A, MSANTD3, MSI2, MTCL2, MTHFD2L, MTMR3, MTR, MTX1, MTX2, MTX3, MVP, MX1, MX2, MYC, MYEF2, MYO15B, MYO1F, MYO7B, MYO9A, MZT2A, N4BP2, N4BP2L1, N4BP3, NAA16, NADK, NAP1L1, NAP1L2, NAP1L3, NAPA, NAPEPLD, NAV1, NBEAL2, NBPF15, NCF1, NCKAP1, NDC1, NDRG2, NDST1, NDUFAF2, NDUFAF4, NDUFC2, NEFL, NEK1, NELL2, NFAM1, NFXL1, NFYB, NIBAN3, NIPA1, NIPAL2, NKAPD1, NKD1, NKRF, NLRC4, NLRC5, NLRP6, NLRX1, NMD3, NME8, NMT2, NOD2, NOG, NOL11, NOL9, NOM1, NPAT, NPR2, NR1D1, NR1D2, NR2C1, NR3C2, NRDC, NREP, NSFL1C, NT5DC4, NT5E, NTNG2, NUBPL, NUCB1, NUDCD2, NUDT16, NUDT19, NUDT21, NUP35, NUS1, OAS1, OAS2, OAS3, OASL, OBI1, OBSCN, OPLAH, ORAI2, ORM1, ORM2, OS9, OSBPL10, OSBPL8, OSGEPL1, OVGP1, OXNAD1, P2RY10, PABIR2, PABPC3, PACRGL, PAIP2B, PALB2, PALS2, PAM16, PANK3, PANX2, PAQR6, PARL, PARM1, PARP10, PARP12, PARP14, PARP9, PASK, PATJ, PAWR, PAX5, PAXBP1, PBRM1, PCBP3, PCDH9, PCMTD2, PCNP, PCSK5, PDCD1LG2, PDE4D, PDE4DIP, PDE7A, PDE8A, PDGFC, PDGFRB, PDIK1L, PDK3, PDLIM7, PDP2, PDS5A, PEAK3, PER1, PER3, PERP, PFDN4, PFKFB4, PGBD2, PGGHG, PGM2L1, PGRMC1, PGS1, PHC2, PHF10, PHF24, PHKA2, PHLDA1, PHOSPHO1, PHTF2, PIK3C2B, PIK3R1, PILRA, PINK1, PISD, PKIA, PKIG, PLA2G12A, PLAC9, PLAG1, PLAUR, PLBD1, PLCE1, PLCL1, PLD4, PLEKHA1, PLEKHA7, PLEKHB1, PLEKHG1, PLEKHG5, PLEKHM1, PLIN3, PLIN4, PLIN5, PLPPR2, PLSCR1, PLVAP, PLXNA1, PLXNA2, PLXNA3, PM20D2, PMEPA1, PML, PNMA1, PNOC, PNPLA7, POC1B, POLB, POLR1F, POLR2M, PPL, PPM1F, PPM1L, PPP1CB, PPP1R14A, PPP1R14B, PPP4R2, PPP4R3B, PRAG1, PREPL, PREX1, PRKAB2, PRKACB, PRKAR1B, PRKAR2B, PRKCA, PRKCZ, PRKD2, PRKD3, PRMT5, PRNP, PROS1, PRR33, PRRC1, PRRT1, PRXL2A, PSD4, PSIP1, PSTPIP2, PTAFR, PTGS2, PTK2, PTPRK, PUM1, PUM2, PURA, PUS7L, QSOX1, QSOX2, QTGAL, RAB11FIP2, RAB24, RAB28, RAB2B, RAB30, RAB36, RAB3D, RAB43, RAB4A, RAB4B, RABGGTB, RADX, RAF1, RALB, RALGAPA1, RALGPS2, RAP1GAP, RAPGEF3, RAPGEF6, RARA, RASGEF1A, RASGRF2, RASGRP1, RASGRP4, RBAK, RBCK1, RBL1, RBM26, RBM27, RBPMS2, RCAN3, RCCD1, RCN2, RCN3, RDH11, RDH5, REC8, RECK, RELT, REM2, REPS2, RETREG1, RFX2, RFX7, RFXAP, RGCC, RGL2, RGL3, RGMB, RHBDF2, RHNO1, RHOU, RIC3, RIGI, RIN3, RIPK3, RIPOR2, RMI2, RNASE3, RNF11, RNF122, RNF168, RNF213, RNF217, RNF31, ROPN1L, RORA, RPGRIP1, RPL11, RPL21, RPL22, RPL22L1, RPL23, RPL26, RPL31, RPL34, RPL35A, RPL39, RPL7, RPL9, RPS24, RPS25, RPS29, RPS3A, RPS6KA1, RPS7, RRP15, RSAD2, RSL24D1, RSPH14, RSPH9, RTF2, RTKN2, RTP4, RUFY2, RWDD1, RWDD3, RYK, S100A11, S1PR1, SACS, SALL2, SAMD9L, SAMTOR, SAPCD2, SATB1, SAV1, SBDS, SBNO2, SCAI, SCART1, SCML1, SCOC, SDC3, SDK2, SDR42E1, SEC61A2, SEC63, SECTM1, SEL1L3, SELL, SELPLG, SEMA4A, SEPSECS, SEPTIN10, SEPTIN4, SEPTIN5, SERPINA1, SERPING1, SERTAD2, SESN1, SESN3, SETBP1, SFRP2, SGCB, SGK1, SGK3, SH2D3C, SH3BGRL2, SH3RF1, SH3YL1, SHISA5, SHKBP1, SHLD2, SIAH1, SIGLEC1, SIGLEC14, SINHCAF, SIPA1L1, SIPA1L2, SIRPB1, SIRPB2, SIRT1, SKIL, SLA, SLAIN1, SLAMF8, SLC11A1, SLC12A9, SLC16A3, SLC16A7, SLC18B1, SLC19A1, SLC19A2, SLC22A14, SLC22A4, SLC25A36, SLC25A40, SLC29A2, SLC2A11, SLC30A4, SLC30A5, SLC30A9, SLC31A1, SLC31A2, SLC33A1, SLC35D1, SLC35E3, SLC36A1, SLC39A10, SLC39A14, SLC39A8, SLC43A2, SLC44A1, SLC44A2, SLC45A4, SLC49A3, SLC4A10, SLC4A7, SLC5A3, SLC5A9, SLC67A1, SLC68A1, SLC7A1, SLC7A6, SLC7A7, SLC9A6, SLC9A8, SLCO3A1, SMAD5, SMAP2, SMARCD3, SMC5, SMCO4, SMIM10L1, SMIM13, SMIM15, SMPDL3B, SMTNL1, SNX18, SNX22, SNX25, SNX32, SOCS1, SOCS6, SOFU1, SORT1, SOX4, SOX8, SP110, SP140, SPAG1, SPAG16, SPATA6, SPATS2L, SPDYE3, SPIB, SPIN3, SPIN4, SPRED1, SPTBN1, SPTLC2, SPX, SREK1, SRGAP2, SRGAP2B, SRGAP3, SRP9, SRSF10, SRSF2, SRSF8, SS18, ST6GALNAC2, STAT1, STAT2, STIMATE-MUSTN1, STRBP, STX2, STXBP4, STYX, SUN1, SUSD2, SVIP, SWAP70, SYCP2, SYNJ2BP, SYNM, SYNPO, SYT2, SYTL3, TADA1, TAF3, TAF4B, TAF9B, TAGLN2, TAMALIN, TAP1, TAP2, TAPBPL, TATDN1, TBC1D12, TBC1D4, TBC1D9, TBCEL, TBKBP1, TBL1XR1, TBXAS1, TC2N, TCEA1, TCEAL8, TCERG1, TCF4, TCF7, TCIRG1, TCTA, TCTN2, TDG, TEC, TEKTIP1, TEX30, TFAM, THAP12, THAP2, THAP5, THBS3, THEMIS2, THNSL1, THUMPD1, TIAM1, TIGD3, TIMM8A, TK1, TKT, TLE2, TLK1, TLR2, TLR5, TLR9, TM9SF3, TMA16, TMCC3, TMEM106B, TMEM128, TMEM140, TMEM156, TMEM168, TMEM170B, TMEM209, TMEM220, TMEM234, TMEM245, TMEM25, TMEM263, TMEM267, TMEM272, TMEM63C, TMEM88, TMLHE, TMPRSS13, TMT1B, TMTC2, TMTC3, TMUB2, TNFAIP6, TNFAIP8, TNFRSF10C, TNFRSF13C, TNFSF10, TNFSF13, TNFSF14, TNK1, TNNT1, TNPO1, TNRC6A, TNRC6C, TOGARAM2, TOMM7, TOMM70, TOR1B, TP53I11, TPD52, TPST1, TPT1, TRABD2A, TRAF4, TRAF5, TRAFD1, TRAK2, TRANK1, TRAPPC14, TREM1, TREML2, TRIM2, TRIM21, TRIM22, TRIM25, TRIM27, TRIM37, TRIM5, TRIM59, TRIP10, TRMT10A, TRMT11, TRMT13, TROAP, TRPM7, TRPS1, TRPV4, TRUB1, TSC22D3, TSGA10, TSHZ2, TSPAN14, TSPAN18, TSPAN3, TSPEAR, TSPYL1, TTC19, TTC3, TTC32, TTC33, TTC39C, TTC7B, TUBA1B, TUBA4A, TUBE1, TUFT1, TWSG1, TXNDC12, TXNDC16, TXNDC9, TXNIP, TYW1, TYW3, UBA2, UBC, UBE2C, UBE2L6, UBE2V2, UBE3A, UBL3, UBP1, UBTD2, UBXN2A, UFM1, UNC13D, UNC93B1, UPF1, UPF3A, UQCC6, UQCRB, URB2, URI1, USB1, USF3, USP12, USP13, USP18, USP4, USP45, USP53, UST, UTP15, VAMP4, VEZT, VMA21, VPS13A, VPS36, VPS9D1, VSIG1, VSIG4, VSIR, WARS1, WAS, WASL, WBP1, WDR27, WDR36, WDR43, WDR75, WDR89, WDTC1, WNT10A, WNT7A, WWP1, XAF1, XKR8, XPO4, XPO6, XPOT, XRCC3, YIPF3, YPEL4, ZBED8L, ZBP1, ZBTB10, ZBTB14, ZBTB16, ZBTB18, ZBTB24, ZBTB25, ZBTB35, ZBTB41, ZBTB44, ZC2HC1A, ZC3H12D, ZC3H6, ZC3H8, ZCCHC14, ZCCHC18, ZCCHC2, ZDBF2, ZDHHC11B, ZDHHC18, ZDHHC19, ZDHHC21, ZDHHC23, ZFAND1, ZFHX3, ZFP1, ZFP14, ZFP28, ZFP30, ZFP62, ZGRF1, ZIK1, ZMAT3, ZMYND11, ZMYND15, ZNF10, ZNF100, ZNF12, ZNF121, ZNF138, ZNF146, ZNF154, ZNF175, ZNF181, ZNF22, ZNF225, ZNF234, ZNF236, ZNF248, ZNF253, ZNF254, ZNF256, ZNF26, ZNF260, ZNF268, ZNF280C, ZNF280D, ZNF283, ZNF318, ZNF326, ZNF329, ZNF331, ZNF33B, ZNF345, ZNF347, ZNF354B, ZNF354C, ZNF382, ZNF395, ZNF420, ZNF431, ZNF432, ZNF449, ZNF461, ZNF470, ZNF485, ZNF493, ZNF502, ZNF507, ZNF514, ZNF529, ZNF532, ZNF546, ZNF548, ZNF550, ZNF551, ZNF555, ZNF558, ZNF563, ZNF566, ZNF568, ZNF569, ZNF570, ZNF571, ZNF583, ZNF594, ZNF597, ZNF605, ZNF615, ZNF626, ZNF639, ZNF644, ZNF646, ZNF664, ZNF674, ZNF681, ZNF687, ZNF697, ZNF708, ZNF714, ZNF717, ZNF721, ZNF736, ZNF738, ZNF749, ZNF780B, ZNF793, ZNF829, ZNF837, ZNF84, ZNF85, ZNF880, ZNF891, ZNF91, ZNF92, ZNFX1, ZNHIT6, ZSCAN12, ZSWIM8, ZXDB, ZZZ3

Column: Table_11.xlsx-Sheet_1-Gene_name; Table_11.xlsx-Sheet_1-Gene_stable_ID
Caption: transcriptome of ANCA-positive with ANCA-negative patients, 182 DEGs were identified ( Figure 5A ; **Supplementary Table 11**)  Differentially expressed genes resulted from the comparison of the whole blood transcriptome of ANCA-positive versus ANCA-negative patients  Click here for additional data file
Genes (109): ACTN1, ACTN4, AKAP12, AKAP13, APBB1IP, APP, BCORL1, BMERB1, BMP6, BOLA3, C14orf132, C8orf76, CAT, CENPF, CHAF1A, CLASP1, CLIP2, CLSTN1, CMIP, CNOT12, COA1, CPT1A, DDTL, DHCR7, DUSP28, EIF4G1, ELMO1, ERVK3-1, FANCD2, FER, FLNB, FLT3LG, FOXK1, GLG1, GRN, H2AC8, HBZ, HCFC1, HIPK2, HIVEP2, HSD17B1, IGF2R, IGFBP2, ITGB2, JAG1, JARID2, KANK1, KCNC4, KDM6B, KIR2DL4, KTI12, LARP1, LIPT1, LRP1, LYPLAL1, MAML3, MAP7D1, MCOLN2, MED12, MED30, MEIS1, MGAM2, MSN, MTCL2, MYH9, NCAM1, NSD1, NUDT13, PEAR1, PLGRKT, POLR2A, PPA2, PPP2R3C, RAB2B, RAB3GAP1, RNF44, RPA3, RPH3A, RPRD2, RRBP1, RREB1, RUNX1, SDF2, SEC14L1, SF3A1, SIGLEC11, SIK3, SIN3A, SLC67A2, SLIT1, SSH1, SUSD4, TAF3, TAMM41, TECPR2, TLE3, TLN1, TMEM42, TMEM60, TNRC6B, TPP1, VDR, VPS13D, YLPM1, ZC3H18, ZMIZ1, ZMYND8, ZNF512, ZNG1F

Column: Table_10.xlsx-KEA_GPA_AND_MPA_ACTIVE_VS_REMIS-name
Caption: 4 (CDK4), homeodomain interacting protein kinase 2 (HIPK2) and Janus kinase 2 (JAK2) ( **Supplementary Table 10**)  Kinases predictive of regulating the active disease gene expression signature according to the KEA  Click here for additional data file
Genes (203): ABL1, ABL2, AKT1, AKT2, AKT3, ALK, ARAF, ATM, ATR, AURKA, AURKB, AURKC, BLK, BMP2K, BMPR1B, BRD2, BTK, CAMK2A, CAMK2D, CAMK4, CDK1, CDK16, CDK2, CDK20, CDK3, CDK4, CDK5, CDK6, CDK7, CDK8, CDK9, CDKN1B, CHEK1, CHEK2, CHUK, CSK, CSNK1A1, CSNK1D, CSNK1E, CSNK1G1, CSNK1G2, CSNK2A1, CSNK2A2, CSNK2B, DAPK1, DMPK, DYRK1A, DYRK2, DYRK3, EGFR, EIF2AK2, EPHA8, EPHB3, EPHB4, ERBB2, ERBB3, ERBB4, FGFR2, FGR, FLT1, FLT3, FRK, FYN, GRK2, GSK3A, GSK3B, GTF2F1, HASPIN, HCK, HIPK1, HIPK2, HSPB8, IGF1R, IKBKB, IKBKE, INSR, ITK, JAK1, JAK2, JAK3, KDR, KIT, LATS1, LATS2, LCK, LYN, MAP2K1, MAP2K2, MAP2K3, MAP2K4, MAP2K7, MAP3K1, MAP3K11, MAP3K14, MAP3K20, MAP3K3, MAP3K4, MAP3K5, MAP3K7, MAP3K8, MAP4K4, MAP4K5, MAPK1, MAPK10, MAPK11, MAPK12, MAPK13, MAPK14, MAPK15, MAPK3, MAPK7, MAPK8, MAPK9, MAPKAPK2, MARK2, MARK4, MELK, MET, MINK1, MKNK1, MOK, MTOR, MYLK, NEK2, NEK6, NLK, NTRK1, NTRK2, NTRK3, PAK1, PAK2, PAK5, PBK, PCNA, PDGFRB, PIM1, PIM2, PIM3, PKD1, PKMYT1, PKN1, PLK1, PLK2, PLK3, PLK4, PRKAA1, PRKAA2, PRKACA, PRKACB, PRKCA, PRKCB, PRKCD, PRKCE, PRKCG, PRKCH, PRKCI, PRKCQ, PRKCZ, PRKD1, PRKDC, PRKG1, PRKG2, RAF1, RET, RIPK1, RIPK3, ROCK1, RPS6KA1, RPS6KA2, RPS6KA3, RPS6KA4, RPS6KA5, RPS6KB1, RPS6KB2, RYK, SCYL2, SGK1, SGK2, SGK3, SRC, SRM, STK11, STK3, STK38, STK38L, SYK, TAOK1, TAOK2, TBK1, TEC, TGFBR1, TGFBR2, TGM2, TLK1, TLK2, TSSK4, TTK, TXK, UHMK1, VRK1, WEE1, YES1, ZAP70
